Paper: PMC10626673
Source: Rummagene, which extracts columns of genes from supplementary tables. Genes are given as human symbols even where the study used another organism, and not in the table's order.

Column: 12943_2023_1864_MOESM2_ESM.xlsx-Feuil1-gene1
Caption: Additional file 2
Genes (6): ATM, BRCA1, BRCA2, KRAS, NRAS, TP53

Column: 12943_2023_1864_MOESM2_ESM.xlsx-Feuil1-gene2
Caption: Additional file 2
Genes (11): ATM, BRCA1, BRCA2, BRIP1, CCNE1, CDK12, NRAS, PTEN, RAD51, RB1, TP53
